Paper: PMC13743076
Source: Rummagene, which extracts columns of genes from supplementary tables. Genes are given as human symbols even where the study used another organism, and not in the table's order.

Column: v1.xml-Appendix_1_table_1-Gene
Genes (10): PIEZO1, KRT72, CDH1, SNAI2, CDH2, YWHAZ, SNAI1, GAPDH, VIM, FN1

Column: elife-105192-fig4-data1.xlsx-Upregulated_in_3_0_µm-Ensembl_id
Genes (60): CGB8, PRDM1, LAMA3, DNAH17, CCL3, CCL3L3, TRPV3, DNAH10, KCNK3, TNFRSF11B, PI3, SPDYA, FAM167B, MMP9, SERPINE2, FN1, MTSS1, A2ML1, KRT6B, SERPINB2, FCRLA, LAMC2, IL23A, GPR132, ADAMTS15, KRTAP13-2, IL24, H2BC8, TMEM190, KCND3, MMP1, MMP10, GAST, TGM2, EGR2, IL36G, LCE3D, CDK5R1, PCDHGA10, BMP6, BTBD16, CRISPLD2, COL5A1, NES, AMTN, PDGFB, HSD17B2, BAMBI, LCE3E, ABCG1, SHISAL1, SEMA3B, HAS2, NR4A1, CYP27B1, IL11, SLC16A3, IGFBP3, CDH4, SYNGR3

Column: elife-105192-fig4-data1.xlsx-Upregulated_in_3_0_µm-Symbol
Genes (60): IL36G, LAMC2, DNAH10, MMP9, ADAMTS15, CDH4, PRDM1, PCDHGA10, NR4A1, CRISPLD2, FN1, IL23A, TRPV3, ABCG1, DNAH17, SEMA3B, KCND3, MTSS1, CGB8, TNFRSF11B, COL5A1, FAM167B, FCRLA, HAS2, BTBD16, CDK5R1, SLC16A3, LAMA3, PI3, PDGFB, MMP10, SERPINB2, SERPINE2, BAMBI, IGFBP3, HSD17B2, NES, KRT6B, TMEM190, AMTN, H2BC8, CYP27B1, GPR132, LCE3E, GAST, KRTAP13-2, MMP1, SHISAL1, IL11, SYNGR3, IL24, CCL3, KCNK3, SPDYA, BMP6, LCE3D, A2ML1, TGM2, EGR2, CCL3L1

Column: elife-105192-fig4-data1.xlsx-Upregulated_in_0_4_µm-Ensembl_id; elife-105192-fig4-data1.xlsx-Upregulated_in_0_4_µm-Symbol
Genes (96): NEK2, HJURP, CENPK, DIAPH3, TMT1A, NUSAP1, KIF18B, CENPI, DEPDC1B, PCLAF, CYP4B1, WDR62, ITGA4, KIF15, BLM, HMGN5, PIMREG, CDC25C, FANCD2, KIF2C, DTL, TPX2, KIF20A, PARPBP, DEPDC1, TROAP, IDO1, CLSPN, NTRK2, HPSE, AURKA, IKZF2, TTK, GTSE1, MCM10, KRT4, EXO1, BUB1B, CEP55, CCL17, TOP2A, MYBL1, CDKN3, KIF4A, KIF20B, BIRC5, RUMY2, ZNF367, STMN1, CDCA2, LIN52, NCAPG, PPARGC1A, BUB1, CENPA, KIF14, MKI67, ARHGAP11A, ASPM, ZNF273, KNL1, EME1, IQGAP3, UBE2C, TRIP13, CABLES1, FOXM1, CDC20, FAM111B, KIFC1, AURKB, HELLS, ERCC6L, NUF2, NDC80, RAD51AP1, CCNA2, PBK, POLQ, HMMR, TICRR, SKA3, PIF1, HERC5, DLGAP5, CEMP1, SACK1D, KIF23, FREM2, MAP2K6, SHCBP1, CENPF, CCNB2, CDCA3, CIT, ANLN
